Paper: PMC10568205
Gene lists read by software from the paper's tables and supplementary files (Rummagene). Names were converted to human gene symbols, whatever the organism studied; row order is not kept.

Column: MSB-19-e11596-s001.xlsx-TS_CRISPR_Library-mutant_codon; MSB-19-e11596-s011.xlsx-250_putatively_ts_mutants-mutant_codon
Caption: and inserted the respective mutations into 346 essential genes from various functional categories (Dataset **EV2**)  Dataset EV2  Click here for additional data file
Genes (9): FBN2 FLVCR2 GCA GCG GLS GLYAT GUCY2C QPCT TSHZ1

Column: MSB-19-e11596-s011.xlsx-250_putatively_ts_mutants-PAM_mutation_nt
Caption: we obtained high‐scoring TS mutations for 250 essential genes in the CRISPR library (Dataset **EV5**)  Dataset EV5  Click here for additional data file
Genes (14): AGA AGT ATM CGA DOCK11 FBN2 GCA GCG GLS GUCY2C ITGA2B SFXN1 TSHZ1 UGT8
